Source: Rummagene, which extracts columns of genes from supplementary tables. Genes are given as human symbols even where the study used another organism, and not in the table's order.

Genes (26): SPATS2L, MARK3, RRP9, ELOA, RRP1B, SPOUT1, BCKDHA, TRIP12, POLR1B, CTR9, RBM34, NAT10, XRCC1, GTF2F1, DDX47, SCAF4, NSUN5, MAP7D3, PNKP, PARP2, LACTB, POLRMT, LIG3, RFC1, GRSF1, APTX
Column: gkaf574_supplemental_file.pdf-32-Gene

Paper: PMC12231584
